Paper: PMC11067759
Gene lists read by software from the paper's tables and supplementary files (Rummagene). Names were converted to human gene symbols, whatever the organism studied; row order is not kept.

Column: mmc1.xlsx-Table_S5-Unnamed_1
Genes (272): AGPS, ST3GAL1, ATP13A5, LYVE1, DACH1, TLN1, LDB2, RALGPS2, RETREG1, LYZ, RANBP17, CPQ, CELF2, PIEZO2, MOB2, HADHB, EMC2, GRIK2, ERVV-2, INVS, SHISAL1, TDO2, TTC38, CSMD3, POU6F2, PTPRT, GAS7, LIPH, CD163, G2E3, TMEM132B, STAC, UROC1, IQGAP1, PLS3, MDGA2, HEMK1, SLC35A3, TPPP, CSF2RB, DGKB, SEMA6D, AVL9, RASA1, TAFA5, UBB, ASIC5, MT-ATP6, ARMH1, FBXL7, GULP1, SRGAP1, HCRTR1, ERC2, ADGRB3, CTSC, OR14A16, TBC1D32, TRMT5, NRXN3, KCNT2, GRM5, APCS, CYBRD1, CASK, MAPRE2, IER3IP1, ARSJ, CSNK1G1, SPATA7, TTLL1, TMC2, ELF1, SLC44A5, LRCH1, NR2C1, TMTC4, MYCBP2, PRG4, TXNDC11, ABHD17C, CYP7B1, ABTB3, FHOD3, ADGRL4, VWF, ZNF516, DOK6, ZDHHC15, PIK3C2G, PCDH7, RICTOR, ARK2N, DEXI, NAV3, KCNQ1, TRHR, CERT1, NUDCD1, GPC1, GPC6, C22orf15, ANO2, C19orf12, DNM3, TNFSF13B, ITGAV, ABCG2, ZFYVE28, CMAS, ATP9B, PPFIBP1, MYL12A, CDKAL1, MYO6, HOMER1, LITAF, CLEC16A, DRC3, QKI, DDX59, RLF, BRINP3, USP12, VWA8, CFAP90, DYNC2H1, GALNT9, H2BK1, SPIDR, ASPM, LAMTOR1, ZBTB8A, HRH3, HIVEP1, MPHOSPH10, ASMT, DUSP23, MAGI2, GPC3, CTNNA2, MAOB, MTBP, MLIP, SLC19A3, SACK1D, ABCA12, OBSL1, RSPO3, TBX20, BCL2L15, HSP90B1, COL14A1, PTPRO, SEMA3A, PARVB, FAN1, PLCE1, ZBTB35, C3orf18, PCDHB15, ADCY1, SIRAL2, GPAT3, TMEM132C, GABBR2, PCDH11X, PEG3, ZNF618, DYRK1A, NUP153, PTPRM, ARMC10, PDCD6IP, RNF169, BICRAL, SELP, CNTNAP2, PADI3, KCNMB1, GIPC2, SRGAP3, KCNMA1, ARSD, NOX4, GALNT8, NDUFC2, SLIT2, SNTG2, SOBP, USP40, SYN2, PADI1, CCL4, MAPK8IP3, AMOTL1, MARCHF1, RALGPS1, EPHA6, CX3CR1, HERC2, PTK2, PRKN, IFIT5, TLR2, ATRN, ZNF644, HIP1, UBE3C, KRT15, CYP2C8, CLRN3, DPYSL5, NKAIN2, POLQ, GOLPH3, AGBL1, CLSTN2, CELF3, SLC9A9, RSPO2, PHACTR1, PCDHB13, OTOG, MFAP3L, SCUBE1, UGT1A8, CDH18, DNAI3, GPC5, ARRDC4, ACOT1, ANO4, ACOT6, WBP11, EYA2, BICD2, MRPL17, NEK10, FABP6, ATG7, MYL9, TENM1, FAM135A, DECR1, LSM5, EPPK1, DKC1, GRIN1, DPP4, P2RX6, CHN1, STAG1, C1QA, MYO3B, KLRF1, ARPP21, ELMO1, ZNF776, APOB, PLXNA4, PDE1C, SEMA3E, ONECUT3, GABRG2, MIMS2, MGAT4C, CALHM6, RIN2, GBE1, AFG2A, PRKCD

Column: mmc1.xlsx-Table_S5-Unnamed_2
Genes (333): MPV17L2, TRHR, SEMA3A, AMDHD1, NR2C1, DGCR8, ELF1, ZBTB25, LYN, TDRD9, ZBTB17, CX3CR1, SMCR8, MYCN, CDS1, VWF, VDAC1, HOMER1, RCOR1, IFT88, SEMA3E, CYP7B1, EPSTI1, ASMT, ZFYVE21, CSMD3, PRKCH, ASH1L, PDS5B, POLR1F, TM6SF1, CCDC81, INF2, CACNG3, ABHD2, ESR2, FAN1, CPNE2, SMAD6, NIPA2, SHISA9, LRRIQ1, TRPC7, RARS1, BAALC, AUTS2, AZI2, TBC1D22A, PCDH11X, ZBTB1, DNAH5, XKR6, SNTB1, TMTC1, UPB1, TRA2A, CAMK1D, TMOD2, PTPRM, HIF1A, SEC14L1, LBH, NAV3, NEK10, EP300, MKI67, SLC6A8, KIF3A, COL27A1, AKTIP, DNAAF2, IGDCC3, TNFSF10, SLC39A6, CCDC175, IQGAP1, TNPO1, USP8, PAFAH2, RAB3A, SRGAP1, KIF26A, GRIK3, ZP3, PUDP, PML, DOCK1, RNF13, ZFHX3, PDE4D, TMEM54, NDST1, MARK3, PPP1R16A, DAG1, CRYBB1, CARHSP1, GRIA3, NUDT14, COL4A6, LSM5, OLFML3, KCNH5, TTC38, ARFGEF1, ZNF532, EXTL3, RNPEP, CCNY, MMP17, VAMP7, CASK, FHIT, HDGFL3, HYCC2, COPG1, HSP90B1, TPST2, HSPB7, WWTR1, LAMA1, TFRC, JPH3, ZBTB33, SCUBE1, FOXL1, EFCC1, KCTD15, NINJ1, PHF2, MYRFL, SYDE1, CPNE4, BLVRA, ELMO1, ACAD9, MAGI2, FAM167A, MTMR10, SLC9A2, RHOBTB2, SLC35F4, ARID4A, POLQ, DYNC2H1, NTRK3, CNTNAP2, MAOB, PPM1A, ARHGAP8, LRR1, HHLA1, PSMD1, IL1RAPL1, ACTR10, CACNA1D, KDM1A, AOX1, TMEFF1, UNC13C, FANCM, DHX38, DIS3, ARHGAP17, LARP6, SYDE2, OPA3, SLC23A1, TEX47, MLIP, CKB, CNTN3, PTPRO, CRYBA4, ARPP21, VAV3, PRDM16, NTAQ1, ITGA9, PTK2, MDGA2, MYOZ3, HDGFL2, HECW2, MITF, SRGAP2, PCNX4, MAP4K4, TBX20, PIK3C2G, ADGRL3, COA8, ARSD, LOXHD1, VDAC2, MAIP1, ALDH1A3, POU6F2, NOX4, CSMD1, WNT2B, TESPA1, CGNL1, TOP3A, CFAP46, FNDC5, HNRNPR, POLR1D, DLGAP2, UBE2O, RHOJ, TRAF3, CSF2RA, VSIG1, GBE1, LMNTD1, USP12, RSBN1, PTPRE, MYCBP2, GLB1, MACF1, DYRK1A, RTN1, GRM7, ENOX2, RIOK2, SLC7A13, LZTR1, KLHDC4, LTBP4, MRC1, SETBP1, HCLS1, PPFIBP1, BAG5, PTPRD, ITFG1, PAN3, FSD2, ASIC2, PARPBP, SYNE2, ANO2, HPCAL1, MYH6, CEP170B, VASP, ARHGEF9, NCKIPSD, WBP11, NDUFA9, MYOM3, CTSE, ARMC10, CALD1, ZMAT2, NEUROD2, ADORA3, RIMS2, PRR22, TRPS1, KLHL36, NDST3, SYT16, SMARCD1, GALNT8, MNAT1, TESK1, TSC22D3, ATP9B, DUS3L, MINAR1, SLITRK3, EIF5, SPOCK1, DIO3, MED12, STXBP4, POLE2, JUP, TMEM182, RAMAC, PARVB, ERC2, GATA6, HPCA, RPS29, XRCC3, ITGA2B, USP49, STAC, KCNQ1, ADAR, FAM171A2, CELF2, HS3ST6, TMC2, GIPR, TRMT2A, EDNRB, GPD1, TBC1D30, DAAM1, PCID2, MIS18BP1, TPPP, OGT, MIIP, KHDRBS3, JAG2, TAFA5, KITLG, GRHL2, HPS3, ZFPM2, BRF1, ZNF423, PDE8A, CAVIN2, PCDH9, MAP3K7CL, GEN1, HACL1, RHCG, SLIT3, RBM22, HOMER2, COTL1, GRM5, CP, ICE1, PHACTR1
